Paper: PMC4494167
Source: Rummagene, which extracts columns of genes from supplementary tables. Genes are given as human symbols even where the study used another organism, and not in the table's order.

Column: 12920_2015_93_MOESM2_ESM.xlsx-Sheet1-Supplemental_Information_Table_S1b_Genes_differentially_methylated_between_co-twins_in_Family_2_The_regions_represent_330_unique_genes
Genes (264): ABCG5, ABCG8, ACADS, ACSM5, ACVR2A, ADARB2, ADGRA1, AHRR, ANGPT2, ANKLE2, ANO7, AOPEP, AP3D1, ARFGAP1, ARGFX, ARHGAP45, ARHGEF3, ARL17A, ASCL4, ATP6V1E1, ATP6V1G2, ATXN7, ATXN7L3, BAHD1, BANP, BCL2, BMP2, BTBD19, C14orf180, C1orf94, C4orf17, CABLES2, CACNA1B, CALML4, CAMTA1, CAND2, CARNS1, CBFA2T3, CCDC121, CD276, CD2AP, CD48, CELF6, CEP104, CFAP74, CHLSN, CHMP6, CHTF18, CIMIP2A, CLN6, CLSTN1, CNPY1, CNTNAP1, COL20A1, CPNE7, CSMD2, CTCF, CTDP1, DAZAP1, DDO, DDX39B, DFFB, DGKH, DIP2C, DISP3, DLGAP2, DNMT3L, DRD1, DVL1, DYNLT4, ECHDC1, EFNA4, EIPR1, EP400, EPB41L1, EXOC2, F12, FAM120B, FCHO1, FCRLB, FGFR3, FIZ1, FRG1, FSD1L, FSTL3, GABRB3, GNAS, GPN1, GPR107, GPSM1, GRID2IP, H1-2, H1-4, H2AC1, H2AC18, H2AC19, H2AC20, H2AC21, H2BC1, H2BC21, H2BC5, H2BW1, H3C14, H3C15, HCFC1, HIBADH, HIP1, HIPK3, HMGN2, HNF1A, HNRNPC, HNRNPCL2, IGF1R, IL17C, IL1RAPL2, INPP5E, INS, INS-IGF2, KATNAL2, KAZN, KCNK7, KDM4B, LDLRAD4, LIMS1, LMNTD2, LRRC37A2, LY6E, MAD1L1, MAN1A2, MAN1B1, MAP3K11, MAST3, MCPH1, MDK, MEOX2, MKNK2, MORC3, MSANTD1, MTHFS, MUCL3, MYO1G, MYT1L, NFATC1, NFKBIL1, NGFR, NICOL1, NLRP4, NRXN2, OBSCN, OBSL1, OCA2, OPRD1, OR5I1, OR6B3, PCGF3, PCNT, PDCD6, PDILT, PFN3, PGM5, PKP3, PLEKHF1, POP4, PPP1R13L, PRF1, PRKAR1B, PRR12, PRR21, PSCA, PSME4, PTP4A3, PTPRN2, PTPRS, RAB27B, RAB40C, RAB42, RASA3, RHOT2, RHOV, RND2, RPH3AL, RPL13A, RPL29, RPS5, RPTOR, RRBP1, RUNX3, RXRA, SACK1H, SALL3, SCIN, SCN5A, SCRIB, SERPINA12, SHANK1, SHOX, SIX2, SLC22A31, SLC45A4, SLC4A3, SLC66A2, SLC6A18, SLC6A3, SLURP1, SND1, SNX29, SOWAHA, SP6, SPANXN1, SPATA12, SPIRE2, SPX, SRCIN1, ST20-MTHFS, STPG3, STXBP2, TACC1, TCF25, TEDC1, TERT, TEX13A, TEX2, TFDP1, TIFAB, TMEM184A, TMEM255B, TMEM61, TP53TG3, TP53TG3B, TP53TG3C, TRABD, TRAF7, TRAPPC9, TSNARE1, TTC17, TTYH3, TUBB2B, USP17L2, UTP23, UVSSA, VAT1, VEGFA, WDR90, WDTC1, WNT3, WTAP, XAGE1A, XAGE1B, YTHDF1, ZBTB1, ZBTB25, ZBTB38, ZBTB43, ZBTB46, ZFP36L2, ZFP41, ZNF524, ZNF552, ZNF564, ZNF568, ZNF710, ZNF717, ZNF829, ZSCAN10
